Paper: PMC13574167
Gene lists read by software from the paper's tables and supplementary files (Rummagene). Names were converted to human gene symbols, whatever the organism studied; row order is not kept.

Column: jci-136-196445-s232.pdf-4-CD45RO
Genes (12): B3GAT1 CD27 CD28 CD5 CD69 CXCR3 CXCR5 FAS HNF1A IL2RB IL7R TOX

Column: jci-136-196445-s232.pdf-5-Marker
Genes (8): CD27 CD28 CD4 CD8A CXCR3 FAS IFNG IL2

Column: jci-136-196445-s232.pdf-6-Antigen
Genes (26): B3GAT1 CCR6 CCR7 CD14 CD19 CD226 CD24 CD27 CD28 CD33 CD38 CD4 CD69 CD86 CD8A CXCR3 CXCR5 FCGR3B ICOS IL3RA IL7R ITGAE KLRB1 NCAM1 PTPRC TIGIT

Column: jci-136-196445-s232.pdf-7-Unnamed_2
Genes (12): B3GAT1 CD38 CD44 CD8A CDH1 HLA-A IAPP INS LAG3 PECAM1 TOX VSIR

Column: jci-136-196445-s232.pdf-8-CD79a
Genes (6): ENTPD1 GCG MPO MRC1 PDPN SOX2
